Paper: PMC7443187
Gene lists read by software from the paper's tables and supplementary files (Rummagene). Names were converted to human gene symbols, whatever the organism studied; row order is not kept.

Column: CTI2-9-e1163-s003.xlsx-Sheet1-Unnamed_1
Caption: significant differences between the disease groups and healthy controls (Figure 3a and Supplementary table **1**)  Click here for additional data file
Genes (13): IL15 HGF IL31 IL17A IL27 IL2 LIF IL4 IL22 KITLG IL13 FGF2 VEGFD
